Paper: PMC9373991
Source: Rummagene, which extracts columns of genes from supplementary tables. Genes are given as human symbols even where the study used another organism, and not in the table's order.

Column: cmar-14-2389.nxml--Unnamed_1
Caption: FoundationOneⓇ Liquid CDx Cancer Genome Profile (F1L) are available for reimbursement as companion diagnostics (**Table 3**)  Companion Diagnosis Devices in the US and JapanFoundationOneⓇBRCA1BRCA2ATMBARD1BRIP1CDK12CHEK1CHEK2FANCLPALB2RAD51BRAD51CRAD51DRAD54L
Genes (15): ATM, BARD1, BRCA1, BRCA2, BRIP1, CDK12, CHEK1, CHEK2, FANCL, PALB2, PPP2R2A, RAD51B, RAD51C, RAD51D, RAD54L

Column: cmar-14-2389.nxml--Unnamed_4
Genes (14): ATM, BARD1, BRCA1, BRCA2, BRIP1, CDK12, CHEK1, CHEK2, FANCL, PALB2, RAD51B, RAD51C, RAD51D, RAD54L
